Paper: PMC5207678
Source: Rummagene, which extracts columns of genes from supplementary tables. Genes are given as human symbols even where the study used another organism, and not in the table's order.

Column: pone.0169007.s008.docx-0-Gene
Caption: of them were missense variants with variable bioinformatics predictions of pathogenicity and clinical significance (**S6 Table**)  Bioinformatics predictions of pathogenicity of additional variants found in probands carrying TTN truncating mutations.Legend: PolyPhen2: D-probably damaging, P-possibly damaging, B-benign; MutationTaster: D-disease casing, N-polymorphism.(DOCX)  Click here for additional data file
Genes (8): ACTN2, DSP, LDB3, MYH6, MYH7, PKP2, SCN5A, TNNI3
